Gene lists read by software from the paper's tables and supplementary files (Rummagene). Names were converted to human gene symbols, whatever the organism studied; row order is not kept.

Genes (15): FOSL1 GATA3 GLIS3 HAND1 HAND2 ID1 ISL1 KLF7 NOTCH2 PHOX2B POU5F1 RUNX1 SMAD3 SOX9 TH
Column: mmc1.xlsx-Sheet1-Gene

Paper: PMC6945283
